Source: Rummagene, which extracts columns of genes from supplementary tables. Genes are given as human symbols even where the study used another organism, and not in the table's order.

Genes (6): CCL2, IL10, IL17A, IL1B, IL2, IL6
Column: pone.0036482.s003.docx-0-Cytokine_pg_ml
Caption: IL-12p70, IFN-γ, IL-17A, IL-2, MCP-1, IL-10, IL-8, IL-6, IFN-α, IL-1β and TNF-α were found (**Table S2**)  Patient cytokine levels.(DOCX)  Click here for additional data file

Paper: PMC3344886
